Paper: PMC13789145
Gene lists read by software from the paper's tables and supplementary files (Rummagene). Names were converted to human gene symbols, whatever the organism studied; row order is not kept.

Column: ALZ-22-e71995-s001.docx-0-Target
Genes (114): ACHE, AGRN, ANXA5, APOE, ARSA, BACE1, BASP1, BDNF, CALB2, CCL11, CCL13, CCL17, CCL2, CCL22, CCL26, CCL3, CCL4, CD40LG, CD63, CHI3L1, CHIT1, CNTN2, CRH, CRP, CSF2, CST3, CX3CL1, CXCL1, CXCL10, CXCL8, DDC, ENO2, FABP3, FCN2, FGF2, FLT1, FOLR1, GDF15, GDI1, GDNF, GFAP, GOT1, HTT, ICAM1, IFNG, IGF1R, IGFBP7, IL10, IL13, IL15, IL16, IL17A, IL18, IL1B, IL2, IL33, IL4, IL5, IL6, IL6R, IL7, IL9, KDR, KLK6, MDH1, MME, MSLN, NEFH, NEFL, NGF, NPTX1, NPTX2, NPTXR, NPY, NRGN, PARK7, PDGFRB, PDLIM5, PGF, PGK1, POSTN, PRDX6, PSEN1, PTN, REST, RUVBL2, S100A12, S100B, SAA1, SFRP1, SFTPD, SLIT2, SMOC1, SNAP25, SNCA, SNCB, SOD1, SQSTM1, TAFA5, TARDBP, TEK, TIMP3, TNF, TREM1, TREM2, UBB, UCHL1, VCAM1, VEGFA, VEGFD, VGF, VSNL1, YWHAG, YWHAZ

Column: ALZ-22-e71995-s001.docx-0-Gene_name
Genes (115): ACHE, AGRN, ANXA5, APOE, ARSA, BACE1, BASP1, BDNF, CALB2, CCL11, CCL13, CCL17, CCL2, CCL22, CCL26, CCL3, CCL4, CD40LG, CD63, CHI3L1, CHIT1, CNTN2, CRH, CRP, CSF2, CST3, CX3CL1, CXCL1, CXCL10, CXCL8, DDC, ENO2, FABP3, FCN2, FGF2, FLT1, FOLR1, GDF15, GDI1, GDNF, GFAP, GOT1, HTT, ICAM1, IFNG, IGF1R, IGFBP7, IL10, IL13, IL15, IL16, IL17A, IL18, IL1B, IL2, IL33, IL4, IL5, IL6, IL6R, IL7, IL9, KDR, KLK6, MAPT, MDH1, MME, MSLN, NEFH, NEFL, NGF, NPTX1, NPTX2, NPTXR, NPY, NRGN, PARK7, PDGFRB, PDLIM5, PGF, PGK1, POSTN, PRDX6, PSEN1, PTN, REST, RUVBL2, S100A12, S100B, SAA1, SFRP1, SFTPD, SLIT2, SMOC1, SNAP25, SNCA, SNCB, SOD1, SQSTM1, TAFA5, TARDBP, TEK, TIMP3, TNF, TREM1, TREM2, UBB, UCHL1, VCAM1, VEGFA, VEGFD, VGF, VSNL1, YWHAG, YWHAZ

Column: ALZ-22-e71995-s001.docx-4-Protein
Genes (9): ACHE, CCL3, CCL4, CSF2, ICAM1, IL16, KDR, TREM2, YWHAZ
